Source: Rummagene, which extracts columns of genes from supplementary tables. Genes are given as human symbols even where the study used another organism, and not in the table's order.

Genes (36): AFP GATA6 PDX1 DAZL ITGA6 PPIA SOX7 HAND1 NANOS3 PRDM1 SOX2 DDX4 CXCR4 FOXA2 HES5 GAPDH TFAP2C SOX1 EOMES RAX NCAM1 GATA4 TBXT LHX2 OTX2 SOX17 MIXL1 DPPA3 NANOG PAX6 NES DLK1 LIN28A UTF1 MSX1 POU5F1
Column: elife-82263-supp1.docx-0-Gene_Symbol_Callithrix_jacchus
Caption: the basis of the Ct values determined by qPCR with the primers listed in **Supplementary file 1**  Primers used in this study

Genes (669): SF3A1 MPLKIP PYGL ALKBH4 ASF1A RBM42 RANBP10 LNPK PPP4C HOMER3 MVB12A SERBP1 CSDC2 TRMU NDUFB11 TBXT MED30 HM13 HSPBP1 CA2 SH3GLB1 ME2 PPP1R15A ARIH2 FNTA ZFYVE21 BARD1 KLHL23 LTBP4 FURIN SLC25A10 PHB2 WSB2 YTHDF2 TAF1C RDH13 EIF2B5 PRXL2A ZC3H3 SENP3 ANO2 DAPK1 RAP1B MED19 GIPC1 TIAM1 MRS2 FSCN1 MTR VPS37B ISCU SHCBP1 NFIX S100A4 KPNA1 MIS18A HIP1R CHFR IMPDH1 ISL1 FAM110A GTF3A HAGH PTP4A1 PDGFRA YIF1B ZNF707 DUSP23 ZNF786 LSM10 ZNF593 APOA4 INPP5D TRAPPC3 TRAPPC5 ITM2C DTD1 TPM1 GET4 CBX1 SPTLC2 HSPA9 LRPPRC TGM2 BRAP SMS VIM FKBP5 NTAN1 SPRY4 IGF1 USP21 COG8 CDC34 RNASEH2B RHOV HNRNPM NAP1L3 PGS1 SLC25A38 PAXX NOL7 COL3A1 RANBP1 CALR EIF4EBP1 FCSK LASP1 MLLT1 QRICH1 PDLIM1 MPV17L2 BPHL TOR1A RPIA TBC1D22A LUC7L2 NAF1 MZT1 RHOB OGFOD3 RPS19BP1 ANKRD1 ZNF706 UAP1 PXN HOXB5 USP6NL SIGIRR WTAP TMED3 ERCC6L2 MIMS1 DEK NFKBIA SLC25A3 NOX1 PELI1 PUF60 LCMT2 NFE2L2 NIN EEFSEC S100A6 INHBA SEC16A VCP ARHGAP9 STUB1 TRMT1L TUBB6 DPPA3 PRMT6 WLS GALR2 SLC2A1 PEA15 UBIAD1 CHCHD2 CMAS HPRT1 EMC6 SYAP1 EIF4G1 RALA PSTPIP2 RARA KLHDC2 DNTTIP1 CSNK1D CNOT3 VARS1 GYG1 GPN2 PAF1 PCGF5 DNAJA3 CLPP CBR1 SORBS3 USP39 BCKDHB COMMD3 MAPKAPK3 PLGRKT FOSL2 CD226 SLC25A13 PCP4 TEAD4 CRABP1 RAB4A LMO4 RIPK2 OSBPL11 FUCA1 PLLP ZNF668 RRP1B ARPC1B PTDSS1 PXK SPINK5 CLIC4 ZNF446 ISOC1 EIF3J CSRP1 LMNA L2HGDH TRIB3 JUNB IFRD1 PPCS EEF1AKMT2 CYRIB SNRNP70 CPSF4 MIS18BP1 MAIP1 CAB39L FLOT1 MRPL9 ELOVL5 GTF2E2 DTYMK SEC24D APPL1 HPCAL1 CHST5 VPS4A SOX17 UBE2F LAMA4 DNAJB11 S100A11 LMF2 SERINC5 ATXN10 YWHAH SEPHS2 LITAF RHEB PI4KB PDLIM2 TFCP2L1 COMMD7 GMPPB SLC25A39 DNAAF2 SOCS2 MED15 SLC39A8 ZFPL1 FAM53B CSTB ARL6IP4 ZNF654 DUT KLF10 BOP1 HCFC1R1 STRIP1 FBXO30 ZNF792 E2F6 GADD45A ME1 VASP PDLIM7 SLC34A2 ACTC1 AKAP8L PIM2 DNM2 BMPER ARPC2 HOXA10 FPGS INTS10 TMEM70 CPVL MYO10 NPEPPS ARPC5L CEMIP2 SNAPC2 PSMD5 CEP170 APRT KPTN DHX37 WDSUB1 AURKAIP1 HIBADH GMCL1 MDH2 PCYT2 PYM1 APOBEC2 WDFY1 FRA10AC1 DNPH1 RRS1 TONSL NHLRC2 NOC4L MIEF2 IER2 WDR74 TGFBI MALSU1 EIF5A RAB43 LSM4 PLAA DHX30 SMARCC1 FAM168B MAN2B1 PICALM DHRS11 UBXN1 JOSD2 SLC3A2 PCBP4 ZNF263 MB21D2 PEBP1 EPHX2 PRKAB2 SLC46A1 CHMP2B NAA50 LIN28A PCGF3 MOSPD3 HPS3 NEDD9 NDUFAB1 CNN3 ATP6V1H KCTD10 CENPU NODAL LRWD1 GPM6B BAG1 PCDHB8 SPPL2B CHAC1 CD34 MAPKAP1 TGFB1I1 SCO1 IMP4 DYM CLPTM1 CCNA2 RIPK4 DAPK3 NME2 DUSP5 GSPT2 TENT5A LGALS1 ANXA6 DNAJB1 JUP KRT18 RBM24 UNG DENND1B TMEM150A TRIP10 MEN1 TPCN2 CAPZB RPLP2 ELL SLC39A4 TBC1D25 NOXO1 MPC2 RCL1 SLC39A14 RPUSD2 RIN1 RAB14 RAF1 GPX2 SBNO1 PITHD1 PRELID1 SAT1 ADRM1 UTP18 YWHAB ITM2B ALG3 YWHAZ FTH1 LSM2 LRRC41 STK10 USP1 VCPIP1 URB1 AKIRIN2 GRTP1 PPDPF MGLL GAL3ST1 ZNF664 HSPA4 MAP2K7 IRF1 STMN2 SIRT7 PMAIP1 FASTK MRPL34 AP1AR SMDT1 TM9SF2 CAPRIN1 MACIR UBA2 SIPA1L2 PSME3 ETV5 FBXO21 PRRX1 STON2 MCCC2 KIF11 TEDC2 E2F4 SURF2 RGS2 HACE1 NMB PLK2 ITPRIP NUDT16L1 DUSP1 POLR2M FAM222B DCXR LSR CDC42EP1 SSNA1 TSEN15 GMPS RHNO1 TIFA PRR15 MRPS34 SNCG SSBP4 CACYBP KATNB1 CYTH2 TDRP SF3A2 WDR90 DNMT3L DDIT4 MTFMT FAM216A EDN1 CAAP1 RAPGEF3 WDR18 TRIM35 TAOK2 GPX4 ALDH16A1 KLF6 FN1 MARCHF5 PHTF2 PTPN11 FHL2 EFEMP2 HMGN1 SF1 HTRA2 CTNNAL1 PIDD1 DUSP6 YWHAG MUS81 THAP8 SLC25A46 CDCA4 PDLIM4 PRPS2 AP1M1 TBCB MRPL4 GNA11 FN3KRP NFKBIB TCEA1 ZEB2 EXOSC4 GNS GAK TUBB4A TENT5B SOD2 MPZL1 GOPC CDH2 EXOC5 GLT1D1 PSMD2 RASSF7 ISYNA1 CLEC16A RITA1 MAP2K3 UCHL5 ETV4 JARID2 NUP50 CHPF2 PITX2 RBM12B SLC39A3 UPP1 CDH1 NDEL1 ZNF32 FAM185A NQO2 FAM174A LIX1L CIB1 SERP1 PEX10 AK3 SMYD3 MYL7 CHKB NUDT16 DAZAP1 DNAJC4 UBAP1 CFAP410 AURKC DBNL SPRED2 ACOT7 ID3 RAB24 ADSS2 RRP36 MID1IP1 ELOVL4 KLHL12 COLEC12 MRPS26 LIMD2 NAA10 CLTA SLC7A2 RRM2 GARS1 CIT ALKBH7 NANS PFN1 RIMKLA CXCR4 KALRN SGTA ZDHHC3 APBA3 DCUN1D5 GATM REX1BD PDCD2L NGRN TBC1D8 PTBP1 RBP1 UBALD1 SLCO4A1 RABEP2 UNC119 TOB2 GFER ZNF689 GATD3 UBAC1 CPTP RPP38 CLIP3 ZNF581 SPNS1 UBE2E2 GUK1 EMILIN1 SLC25A22 SOX4 MTMR6 FBXO5 WASL TRMT61A MYDGF POLR3E NANOS3 CCDC9 FLCN ST6GALNAC3 RRP9 TLE3 TNC VHL NFIB RIPOR1 ANXA4 MAGEF1 AGTR2 PRDM1 SLC25A1 ZNF26 HAS2 SETD6 EIF3F AMDHD1 TMEM185A KIFC3 ZNF517 RARB RXYLT1 DDX20 YEATS4 MTRF1L KEAP1 NUMA1 ZNF341 MTG1 HDGFL2 PPIC VPS51 JMJD4 HMOX1 LPAR2 APH1A HEY1 ASCC2 ATG4B PARP1 SLC25A32 KLHDC3 TBC1D10A EPB41L3 P2RX4 SLC20A1 DGCR2 NELFB SLC25A4 NDFIP1 RPUSD1 DNAJC2 HACD3
Column: elife-82263-fig6-figsupp1-data1.xlsx-Sheet1-Figure_6_figure_supplement_1_Source_Data_1_DEGs_from_pairwise_comparisons_in_Figure_6_figure_supplement_1D
Caption: Differentially expressed genes (DEGs) from pairwise comparisons in Figure 6—figure supplement 1D

Genes (76): THBS3 ADNP DENND5B INSR PBXIP1 VSTM4 TPP1 NF1 LPCAT3 RPGRIP1L ANKLE1 SMCHD1 ALG6 CCDC30 SEMA6D PCYOX1L HACL1 MNS1 SGSM3 FXR2 TBL1X ACP6 MEGF10 DIXDC1 ZNF699 FAM124A CUX1 NPY1R ASH1L FNBP4 HDAC11 OSCP1 TMEM67 ACBD4 IGF1R SUOX NBAS FAM227A PCCA LMLN TMTC3 PAN2 APH1B PLTP RFT1 LARP7 P3H3 FADS1 ZNF670 ZNF669 CFAP91 SOS1 ANKRD12 ZNF213 CEP290 TUBB2B IFT88 BRD8 ARV1 GXYLT2 KCNN2 SESN3 TMEM107 HEATR6 NUCB2 ITGA6 CHL1 SLC30A5 BTD ADSS1 GOLGB1 CEP97 ANKHD1 OTX2 ABCA1 ACACA
Column: elife-82263-fig6-figsupp1-data1.xlsx-Sheet1-Unnamed_3
Caption: Differentially expressed genes (DEGs) from pairwise comparisons in Figure 6—figure supplement 1D

Genes (1411): MIB1 CHCHD10 EHMT1 SLC30A5 NCLN TTBK2 MSANTD2 SGPP2 TPBG DCAF10 EHD4 FZR1 KMT5C ITGA3 AMDHD2 PLLP ZNF398 IER2 SLC35D2 SCYL1 NME3 PPP2CA LUC7L TMED7 MYO1E GRAMD1A NECTIN2 ERC1 TMEM165 TAF5 ZNF574 F2R SLC27A1 GNPTAB GATA2 TM9SF2 PDSS1 TJP2 GTPBP1 ARGLU1 RNF139 ABHD17A CLDN3 RCE1 LRRC8C FLYWCH1 ARHGAP12 HDAC11 AGPS MARCKSL1 YBX3 CPD GADD45A SLMAP GREB1L GADD45GIP1 PDXK ARL2BP TMEM160 GKAP1 XPA PPM1G ASAP3 MGAT4B TPST1 CLDN23 RAB40B MAU2 FBXW5 N4BP2 MBD3 CRK GAMT QSOX1 WARS2 SCAND1 CHIC2 KDM5B SGSH BBX CAB39 CNPY1 RNLS UACA ARHGAP35 OXR1 SNCB ST3GAL4 FOXRED2 SART1 SNX18 MIDEAS TYMS XBP1 OPN3 SLC25A37 JMJD8 FADS3 NDUFAF8 ITM2B DPP7 SIN3B CCDC85B GALNS ATPAF1 SACK1D YPEL3 TPST2 ABHD8 ARF6 PNMA3 PPP1R35 DFFB NPB DIP2C NEK9 PDLIM4 EI24 ZNHIT2 HNRNPU DHX32 PIGX BAZ1A CTDSP2 ACADVL HMGN1 YES1 CCND3 FAM110A KLHL26 LARGE2 MAP7 GMIP YPEL2 SRSF2 ST14 NCKIPSD EPN2 CSNK1G2 ECRG4 AKT1S1 HSD11B1L KRT18 NET1 SPATA2L SLC33A2 MARCHF2 KCNK13 AEBP2 NIPSNAP1 GAS2L1 RALGAPB TUBB2A CAMTA1 PIM1 ANKHD1 ACER3 KCTD7 CBFA2T2 ACTN1 DDHD1 CHPT1 QDPR KCNN2 ROCK1 PHTF1 FADD ITFG1 CAND1 NFE2L2 SLBP TGOLN2 RRAGA BTG3 PKP3 RASL11B LEMD3 TRAF5 FRS3 RUNDC1 WDR5 PRELID1 PSMD3 FBXO9 ACSL3 FAM228B EED SRRD RNASEH2C SH2D3A DUSP1 FKBP9 SRSF4 METTL9 CYBA SNN VMO1 ZYG11B DNAJC1 CLDN5 CEP78 FNBP1 FMO4 CLPTM1 DZIP1 CPXM1 AKAP17A FNBP4 BTBD7 ATP1B3 ORAI3 EIF2AK4 ZFAND3 INPP5K TXNRD3 BTBD1 CCNJ MAPK8IP1 ST3GAL6 NPEPL1 CEBPG MTMR14 IL20RA TEX264 NFAT5 ZNF219 CAVIN3 DICER1 ACSF3 EXT2 FAM199X FMNL2 FBXO28 STK25 PAK2 OGFOD3 ARMC10 UBE3C EIF3F SRD5A1 MOGS ZSCAN10 MAGEF1 CDC73 STX6 UPF1 PLPP6 CAST BCKDHB RAB5IF PIP5K1C LLGL2 TINAGL1 SLC25A33 SSNA1 CDC42EP3 SOS1 STK40 DHRS13 RHBDF1 TACC3 ASB6 RB1 NKRF YEATS2 PPARG DTNB REEP4 ZDHHC1 SURF6 SLC39A8 ERO1A PLBD2 NPPC GNPTG BLOC1S3 TSPAN3 CLPTM1L FGFR1 PARL PRKAR2A PGAP4 NOM1 TCERG1 OXSR1 BNIP3 ARSB ZNF335 AKAP1 MRPL41 ALG2 EXOSC3 SLC25A36 NFATC2IP PRXL2B CCDC117 EMC8 CHMP2B JAK2 CMTM7 TMEM70 FUCA2 USP30 PXMP2 PRPSAP1 OTULIN MICU3 MKRN1 ACBD3 FAM241A PLEKHA3 CHN1 SLC9D1 ANKLE1 ZNRF3 CCNQ RAB11FIP4 TMEM183A NT5C SHISA4 CENPU TRAF4 RANBP1 GSR DNM2 SCCPDH FXR2 TRAPPC12 GPC4 DAZAP1 LRRFIP1 EMILIN2 COMMD7 PDIA6 SPG7 GPC5 FBH1 PARD6G PRMT3 TRPC4AP SLC19A2 MSH6 SLC46A3 TRIM14 ROR2 BORCS5 ADPGK CDC25A SDR16C5 CREG1 PROSER2 SLC12A7 TPM1 STUB1 ZNF205 IDH2 RABEP1 TMEM117 ITM2C RNASET2 SRC TBC1D8 LSM14A ENTPD6 PHF7 PTK7 USP42 TMEM62 PPP2R5B TOR3A DR1 INTS8 MAGI1 ADCK2 SEPTIN11 PNRC1 TBC1D17 DALRD3 ATP1B1 BARD1 MYO5C HSPBP1 GALNT11 ARVCF CEP55 NFS1 GLDC SDC2 DEAF1 CTNNBIP1 PYGO2 ISCU PUS7 ABHD3 SMARCD2 CERS6 PSIP1 EHD3 TYSND1 FBXW11 ISYNA1 CDK2AP2 SESN2 TRIM4 HOMER3 ZDHHC24 TLL2 MTMR12 PKN1 KLF3 TDRP ILKAP YWHAH TMEM120B RAB4A SAV1 PBRM1 PCDHB2 L3HYPDH RSBN1 VAC14 ACAA1 MCAT UNC119B KANK2 YKT6 MXD4 PANK1 PHF20L1 GCSH PTPN18 TRIR RAMP2 CTSF TSPYL2 RHOV H6PD NF2 MCUB PPP6C POMGNT2 ZNF362 IGSF9 COMTD1 FKRP MRPS30 BAZ1B HOOK3 KCNJ12 HMGA1 TMEM127 GRB2 MAP4K3 SMPD2 SLC39A3 CLPP THOP1 SLC38A10 PHRF1 FAM3C SIRT3 FBXO43 CDC50A PLEKHF2 MRPS2 MAP3K7 KCTD3 CEP131 VPS53 HMG20B RAVER1 ZNF777 METTL26 RECQL4 SLC30A2 CREBZF UBE3A DEF6 CDIPT FEM1B PDE8B CLTA MAP3K11 KLF11 APAF1 CNNM2 HOMER1 B3GALNT2 FBXL15 PLD6 ANKLE2 TBC1D10A CERS4 TJP3 YTHDC1 FANCE CALM1 RASSF7 HACD1 KTN1 UBTD1 ATG16L2 PRKCH PPIL6 PLEKHA1 AFG3L2 CLN5 LRRC58 ZNF623 AGPAT2 HNRNPD MATK LACTB B4GALNT1 KCNG1 ATXN10 FSCN1 CHST6 ITPK1 NEK7 SPNS1 TEX22 SLC43A2 BAIAP2L1 SMARCB1 TIMCC BCLAF3 ARHGEF2 CSGALNACT2 RNF111 CTCF LRRC1 ZC3H18 UBE2Z CPE MACROH2A2 GRB14 CMBL MCU ZNF496 TGFBR1 CPLANE1 ZNF711 HOXB2 RHEB EFCAB14 R3HDM4 MOB3B PLCB3 TMEM214 NOL9 GAK SMAP1 PIGQ GATD1 ODC1 RETREG2 EPAS1 ZER1 HTATSF1 PDK1 CHD3 ERBIN SLC25A1 LRIG1 GET4 RRP36 COPRS MDH2 PKIG RNF2 ZNF296 SIAH1 PDIA5 ABHD12 TGFB1I1 FAM50B N4BP3 CHD1 RIOX1 FEM1A PTRH1 PPP1R16A CDC42BPA SH3KBP1 PLAGL2 SNIP1 PIK3R1 ARL5B ZNF800 KIF3B SREBF1 SH3BP5 ARSI SPG21 BAG1 REST ATAD3A SUDS3 PEX10 ARHGAP45 RRP1B RALY RAI14 RBM42 FAM124A DNAJC30 HNRNPLL BCL2L12 TRIM24 SEMA4B MAF1 PPM1N MBLAC1 RHPN1 FBXW7 HNRNPA0 KDELR3 PI4K2B MUS81 BID VOPP1 NCBP1 CXCL14 ADAT3 TTC13 SRSF9 SPINT1 MTCH1 ARF5 RASAL2 DPH7 LIPT1 TPRG1L TUSC3 MPG NLN CIB2 TACO1 USP48 HSPB1 SH3YL1 PDE3B AFG2B MMP11 DYNC2I2 IP6K1 MCCC1 KCTD20 SNX3 OGFRL1 RPL13 ARHGEF16 FBXL14 P2RX4 AKAP5 LIN54 GTF3A TMEM132A SNX29 CAMKK2 MGAT2 CARMIL2 E2F5 POLR3D THEM4 MYBL2 PDCD6 UBE2G1 SLC2A10 STARD3NL ARPIN PNMA1 PARD6B STARD7 RNF11 PDZD8 MAPK11 SRSF8 PIF1 PCGF6 MLEC FUBP3 N4BP2L1 HDGFL2 APBA3 TRPV1 NSUN2 GOLPH3 LARP6 GCLC SNX9 ZNF606 HSF1 NUPR2 MTG2 ZNF264 PGRMC1 DSP BORCS6 GOLM1 MAP2K4 PPM1D CRY2 PPP1R14A HTATIP2 MFSD1 XPOT ADPRS PPIF MED9 FOXM1 PDCD7 RALGAPA1 VAT1 NXT1 ATP8A1 PNMT PNPLA3 NPLOC4 COG3 AP2A2 RBM17 ABCA13 B4GALT7 UBE2J2 SNX7 DUSP23 ERRFI1 JMY GMDS PTGES2 TMEM203 CHN2 TLCD1 NECAB3 SLC35E1 AVPI1 NDST2 TM9SF3 KRAS SCAP SNX21 NOP53 GAN GPAA1 FZD4 SPOCK1 JUN DCXR SPPL2A E4F1 SIMC1 PPP1CC BIVM SMIM10L1 UTP18 SULT1A3 MAP4K5 USP47 TRMT2A ITGA6 NPC1 SH3PXD2B REM2 P4HTM CEP104 SLC29A4 SHARPIN KDM1A NOTO MSX2 HDHD5 PPM1B ULK2 SMAP2 ATAD2B PSKH1 HYAL2 MTDH NETO2 CHKB TMEM51 UBE2D1 CEACAM8 CALM3 SLC9A6 GPM6B ADSS1 ZFP36L2 RMC1 UBE2O TOR4A SMARCA5 PABIR1 FBXW2 LONP1 AGGF1 SLC2A8 HMGXB3 PIP4P1 FAM91A1 DESI2 FRA10AC1 APP HSD17B8 HNRNPM NXNL2 EPS8L1 MRPS34 TNFRSF11A CAMSAP2 ANKRD16 TMED3 NOA1 PARP16 SAMD10 ECHDC3 NF1 FAM149B1 REV3L MAP1S FBXO17 PCDHB5 YY1 KIF5B PTPRA AKR7A2 ATMIN TOLLIP CST3 DONSON GATAD2B EIF2AK3 SUCO PUS1 RAP1B CHPF SMYD2 DOHH NDFIP1 RIPK4 TTLL12 UBE2Q2 UNC93B1 CCDC50 YDJC ZNF287 RAB22A ACYP2 RNF122 UBQLN1 CCNJL SMCHD1 FBXL20 INPP4A UBXN2A ICMT LZTS1 ZNF74 BICD1 DDX17 TMEM130 EMID1 CAPN7 PRDM15 CHMP4B MYO1B IGFBP4 ZFP41 SLAIN2 EPCAM GTF2E2 TRIM25 PREP TTC3 BCAR1 SNCA ATP6V0A2 RNF115 LRFN3 CDK13 VSTM4 NUDT16L1 SPHK1 PTPN4 CDS1 HASPIN OSBPL8 AP1S2 SLC36A4 CHDH ULK3 PTK2 POFUT4 ACSS2 GUK1 OVOL2 WFIKKN1 HSPB6 POLDIP2 ZNF384 NR3C1 HECTD3 LATS2 LARP4B FAM53A MEF2A SURF4 MICU2 DENND6A EIF4EBP2 TAF6L RAB3IP DNLZ RGS19 SCAF4 SLC22A17 TUBB4A FAM171B NUDT3 PPFIA1 CACYBP CHFR PEA15 RBFA SPSB4 PLEKHF1 ZNF699 SLC25A22 SLC7A10 CYP2S1 COG1 SACK1F PGLS SP3 BMP2K EEF2K TP53I13 BSPRY PAFAH1B2 EIF2AK1 TUBGCP3 DIS3L ARPC5L NUDT14 OTULINL MYCL RAB23 TSEN54 KCTD13 FADS1 TBC1D20 NME4 SENP6 NTAN1 HP1BP3 TMEM123 ZFR ZNF12 SUMO3 ERMP1 TATDN2 PDPK1 TMC7 CHUK CANT1 RGL3 RDH14 CLEC11A ZNF706 SPON2 HEBP2 GALC SLC71A1 MTA3 TRMT44 ADIPOR1 TSPAN17 RNPEP ACTR5 CMTM3 ELAC2 ASH1L OPLAH ST3GAL2 DEGS1 TMEM47 TAF4B TSLIG3C PRKX NUDT18 ETNK2 LIPT2 GTPBP3 MMP2 SIVA1 OCEL1 ANP32B CKB TMEM102 RAD54L2 MAP2K2 MYO9B SIGMAR1 ZZZ3 VAT1L RB1CC1 RAB3D DNAJC25 YTHDF2 SH3RF1 RBAK UBE2J1 FCSK TM7SF3 MAN1A2 SLC48A1 LTBP3 ZNF32 ELF1 TUSC2 OCLN MAEA CCDC88C IRF7 WDR47 NSUN7 SNRNP70 TNKS2 COQ2 GNAI2 ATRIP TRIL YPEL1 GCH1 MSANTD3 PCYT2 CLN6 SLC49A4 PDE4A POLE4 TTC19 MYLK3 ASPH ZNF213 EBAG9 SNF8 PEX6 GADD45G ROR1 ZNF428 TAPT1 NLK ZNF451 IFNGR2 SLC27A3 VTI1B TFG ESRP2 GTF3C4 PRRT3 STX2 MPST NAPRT KLHDC9 NOXA1 RNF126 TRIM27 PPP6R2 TIMP3 NSMCE3 ABCA7 THAP4 PPA2 MYEF2 ZNF696 MCUR1 ATP1A1 OSGIN2 ID1 HNRNPAB OGFR SDF2L1 WNT11 CPT2 MACO1 FBXW4 CUL5 RUFY3 IMPDH1 PCED1A FAAP100 PEX26 TMPO MANF MAP2K5 FZD3 FAM219B GREB1 PSPC1 ZNF783 STRN3 SERP1 VSTM5 DHRSX AP1M1 CC2D1A SDHAF1 ATG2B ARHGAP10 RBM47 RRAGC SPOPL NFKBIE TMEM54 TICRR RDX LNX2 CRB3 ANKS1A HSPA12B ITSN2 AKIRIN1 PDGFD GPCPD1 TIPE1 DND1 KLC2 ETS2 SLC66A3 LRRFIP2 PRAF2 POMGNT1 SNX19 DESI1 OSTM1 DLGAP3 SPSB3 CGAS FNTA TOMM70 YIPF4 HES6 SMG5 CDKN2D SUFU PPP3R1 SENP5 B3GNT2 ATP11B FBXO2 NDUFAF6 LMNB1 PEDS1 PSMD2 PALD1 DDI2 NUBP2 ACP6 PPP3CC ALKBH6 ZNF511 CRTAP SEC22C TMEM80 MAPKAP1 STRIP1 IL13RA1 NCBP2AS2 H2AZ2 USP11 PCDHB13 YIF1B C1QBP KIF13B TESK1 MTG1 TPM4 PITHD1 OSBPL3 NAA30 INPP5F FGF13 ZNF672 CSNK1G3 GIGYF1 LETM1 SAMD14 HACD3 UBL3 KDM4B PCYOX1L CUL4A MYO3A UBE2E2 SUMF1 EIF5 ZNF512B EMB GARS1 IMPA2 SLC61A1 NIPSNAP2 RASSF3 TFAP2C ANGPTL4 FBXL3 GPT2 CDK9 PRKCI VPS37B TMUB1 ITPRID2 MYH14 LOXL2 TNFAIP8 MGRN1 PML YTHDC2 CDK17 SPRING1 PPP2R5E UVRAG IFT54 TOR2A SRXN1 BNIP2 PM20D2 RTF1 SESN3 RALBP1 TMEM250 HDAC3 CRLS1 ARL5A TMEM59L EZH2 SERPINE2 GMPS SPAST MPV17L TXNL4A ZNF414 PHLDA3 ZNF570 MARK3 GRAMD2A ACVR2A TSPAN13 FBXO34 MARVELD3 SPR CYTH1 NOC4L PDK3 TENT4B MPV17L2 SH3GL1 UBA5 RAB6B UBQLN2 ADAM8 CTSO AFF4 SRPK2 EDEM3 GRINA ZMYND8 GCFC2 SEC24B NIPA2 CTSH ACAP2 VAPA ALDH2 STRN4 ZNF609 CACTIN PIAS2 DKK3 RIPK1 SAFB UBE2D4 FOXN3 LMNB2 ADAM15 SIK1 GGA2 P4HB TBCD ZBED1 PTPDC1 RNF10 TMX4 TENT5B STK11 CACNA1H GLTPD2 KLC3 ASCC2 MRGBP RFXAP ACAP3 SLC19A1 TBX3 NHERF1 ZNF251 TP53INP1 SLC52A2 POLG CNP DTD1 TBC1D9B CCDC61 MRI1 RER1 TSEN34 ADI1 CHAF1A EXOC5 ATG4D CBFB CD99 PRR5 SIRAL2 GTF2I CACFD1 NDUFAB1 LLGL1 RPP25 GLRX2 PITPNM1 CHGA POLRMT TLCD3A GNA11 MCOLN1 CREM DIPK2A TPRA1 PARP12 REX1BD RAB2A RGMB DPP9 ZPBP CCZ1 TMEM260 PITPNA RNF149 WWP1 EGLN3 PLEK2 DYRK3 PPM1J TERF2IP ZNF444 LDLRAP1 SHPK PWWP2A MTERF3 NSD3 EDC4 DIP2A UBFD1 LRRN1 MAN2B1 INSIG1 UBE2I KHDRBS1 LIMD2 GLTP RABL6 EFR3B AK3 MYO5B DHX33 PREB CDCA4 VDAC1 UBE2S GZF1 FKBP1B GUSB LRFN1 SLC13A3 PPP4R3A TMEM245 MAPKAPK5 LRRC8A GID8 RARRES1 GCC1 DHRS11 HOOK2 ZDHHC16 ABHD17B HEXB MED16 RPIA CAVIN1 SLC25A4 RAB11FIP1 ECI1 TELO2 CISD3 GRSF1 UBE2F EFR3A BRD3OS
Column: elife-82263-fig6-figsupp1-data1.xlsx-Sheet1-Unnamed_8
Caption: Differentially expressed genes (DEGs) from pairwise comparisons in Figure 6—figure supplement 1D

Genes (224): LRRC42 ZBTB43 ZNF687 POLR1A RPL24 ZNF460 PDGFRB SLC44A5 EEF2 USP16 TUBGCP6 SECISBP2 RBMS2 DYNLL1 TIMM9 POLL MARCHF8 RPL11 PITRM1 CXCR4 NUP188 SUPT5H BBS1 XIAP ZNF200 MB21D2 TBC1D5 EXOC7 ZNF624 PTPA AP1B1 USP54 ZFYVE26 PLXNC1 APOBEC2 RPL10A RPL28 PCYT1A STAG1 PCDH18 AREL1 FGF10 NRAS RPL12 PHF8 GOLGA2 MAP4 MRAP JAZF1 CTTNBP2NL PLEKHJ1 ZCCHC8 RPS13 ESPL1 CUL7 RPLP1 SMG6 FLNA SMG8 RPL22 PPP1R15B RPS28 ARHGEF15 FBLIM1 GTF3C2 FAM222B BDH2 ACACA SP1 RPS5 RPS15A RPL38 RPSA RPS17 ZNF551 DNAJC13 COL4A6 ERN1 CNN2 MEAK7 HSPA8 GPR63 ERBB3 ATF4 TUBB GCN1 HHIP RLIM RPS26 MDC1 VRTN TAGLN REL NXF1 TMEM106B LCLAT1 DUSP3 GPRASP3 SCAND3 FAM53C HNRNPA1 PDLIM5 ARHGEF7 ZBTB40 RPS27A RPL21 VEPH1 POLDIP3 KRT8 DDX3X NUP214 DELE1 PKP1 KLF7 MRTFB APOC1 SPRY4 SEPTIN9 PTPRU RANBP2 AMBRA1 APH1B WSB2 RPL41 ORMDL3 NYNRIN SHC1 RUSC2 SERTAD1 RPL39 MID1 LASP1 DCUN1D3 CNOT1 BCL9 IARS1 BAZ2A ATP5MC2 RPL23A GJA1 GAB2 DHX9 ARHGEF11 CLTC ISY1 MTHFD2 CALD1 SETD4 THBS1 PRPF8 GBF1 ARHGDIA NEDD9 TSPYL4 PFAS DNAJC27 SUPT6H IPO7 S100A6 PEG10 RPL10 SMCR8 TUBA1C VCL SENP2 MAT2A POLR2A ID3 SNX24 FLNB SDC4 TAF8 SRCAP DROSHA DIAPH2 ZNF841 TEAD4 ATG13 INTS3 OGDH CNN1 RANBP10 IPO5 CEMIP2 SGPL1 ARPC4 NUP205 STN1 MYH9 DZIP3 RPS12 BYSL CD48 RHOG MME UCHL1 ETV1 RPS8 RUBCNL EEF1A1 MPZL3 DPM1 AMOTL1 KDM5C UBC FAM227A APH1A DOP1A VMA21 POLR1D SNRNP200 PDPR RPL37A MPL LARS2 NUFIP1 RPL23 RBM3 RPS20 RPS24 MORN5 DDIT3 NUDT21 SLC20A1
Column: elife-82263-fig6-figsupp1-data1.xlsx-Sheet1-Unnamed_11
Caption: Differentially expressed genes (DEGs) from pairwise comparisons in Figure 6—figure supplement 1D

Genes (122): SOX17 KCNK13 HOXB5 DNMT1 HK2 CA2 EML4 LDHA FBXO30 ERICH2 SCAND3 CD226 GOLIM4 ZFYVE19 PRTG HAS2 ID3 CIDEA WNT5B WDR55 ABCA1 ZNF664 NCOA7 PPFIBP1 BMPER MMP2 PCDH18 CGNL1 CDHR1 FGF10 RBP1 CRABP2 FMO5 RHOC SNAI1 CHST5 SERPINF1 NRM UAP1 SRGAP2 RNASE1 PLXNA2 SLC1A3 MPL TMCO6 RGS2 HEY1 CPEB1 APOBEC2 ZBTB10 C7 EIF5A2 GADD45A PTGS1 LRRC8D BNC1 GALNT1 CXCR4 IFI16 PHLDB2 ABLIM1 PRDM1 EPB41L5 RMDN3 ST3GAL6 ACSL1 FRA10AC1 KIT GATM ARHGEF39 GCHFR MAGED1 TCF4 RPUSD3 GRK5 HDGF GAB2 UBXN2A PITX2 SOCS2 CDH2 TWSG1 SUSD6 SP5 PKDCC HHIP RCN1 CEMIP2 ZNF521 DOK4 ANP32B FBXO10 ZNF624 CPXM1 TRAM2 MCC TBXT BMPR2 LANCL2 CERKL RHOB CD14 ZC3HAV1L NANOS3 SPINT1 ANO2 LZTS1 CDH11 RUBCNL LRRFIP1 ARL4D CDH10 FSCN1 HOXB2 REL PYCR1 ATG4A COMMD3 WNT5A NEDD9 MID1 DIPK2A
Column: elife-82263-fig6-figsupp1-data1.xlsx-Sheet1-Unnamed_16
Caption: Differentially expressed genes (DEGs) from pairwise comparisons in Figure 6—figure supplement 1D

Genes (186): PYY JAKMIP2 NLRP7 JARID2 RAB39B DNAJB6 DPYSL5 TSPAN15 ROPN1L SLC46A3 CYFIP2 RPS6KL1 RAB6B PCNX4 JADE1 SFRP1 SEPTIN3 TMEM35A NELL2 DNAI7 CARD10 CCN1 SOX2 KBTBD11 CELF4 UNC79 INPP5D MLF1 DIPK1A TXLNG DNALI1 HYDIN CDKL4 ZMYND8 NPHP1 PLSCR1 NANOGNB CRIPTO CCPG1 GNAL GLDC RND1 MME PRND SYT4 SPAG6 GPR75 PLLP RAB11FIP4 RNF213 GSG1L THY1 DHDH PRKAR2B ZIC5 GPC4 RADX TERF1 LRRC9 EHMT2 TPPP3 NLGN4X OLFM2 DCLK1 FXYD6 CADM4 FZD8 ZFP36L2 ASIC4 SEL1L3 HTR3A SEMA3C SLC6A1 MLLT1 SYT11 ALG6 SOX11 FAM216A APBB1 CHN1 CFAP44 ATP1B2 BIK ALOX5 ZNF462 NANOG ZNF496 CAMKV SKIL GLB1L2 TENT5B MAGI1 GALM POLR3G ZNF878 CTBP2 TRIB1 SLC31A1 CRIP2 ADRA2B ZBED1 CTSC FOXD3 FGFR1 USP44 ITK HLTF TEX36 PREPL AK4 CNTN1 KLF4 PHC1 KIF5A TRPC4 CNTN2 CCNA1 CRMP1 KLK12 DNAH5 NALF1 CDKL2 MGST1 GIPC2 DENND5B PRDM14 TMEM121B PLCH1 TUBB2B CXCL12 NR5A2 CCDC69 MATK NECTIN2 SPINK2 TNMD TRIM24 TMEM178B TFCP2L1 MAMDC2 DPPA2 CFAP91 VAT1 MYCN DDIT4L MARCHF8 OTX2 MYBL2 CD5L KDM4C AKR1B1 AJUBA BBS4 SHISA2 SEMA4D EFHB NPY1R MGAT4C CRTAM VEPH1 SLC35F4 TCF7L1 SESN3 LRRTM4 FEM1B ASRGL1 PYDC1 HTR7 DSC1 GPR160 DNMT3B CFAP206 ABCC4 PPP1R17 CFAP210 B4GALNT1 AKAP12 ELF3 NLGN3 FOXJ1 SV2B PCP4 TMEM59L SRD5A1 DPPA3 WDR54
Column: elife-82263-fig6-figsupp1-data1.xlsx-Sheet1-Unnamed_19
Caption: Differentially expressed genes (DEGs) from pairwise comparisons in Figure 6—figure supplement 1D

Genes (1245): SNN JUND CYP39A1 LEMD2 CNFN CELF5 SOS2 PLEKHG1 CDC14B FBP1 ST3GAL3 UNC45A BRD10 PKP2 TMEM191C MEX3B ACOX1 FBXO10 HDAC11 IL12RB1 RAB11FIP3 DENND5B PCDHB13 MAP1LC3A FGFR3 NCOA6 CHEK2 SLC25A36 COL23A1 PPDPF RMND5B GARRE1 BMI1 POGZ CPA3 KCNN1 MLLT1 MADD KDM6B RHOB GLRX TXNIP SOX5 TBC1D1 MLH1 CRY2 WDR48 P4HA3 RCN1 PTER CCER2 RPGR CRTAM TUBB2B GDF3 CHD9 PBXIP1 UBE2D4 CECR2 NANOS3 RAB36 AREL1 ST6GALNAC5 KCNIP2 CCDC17 TEC DIPK2A AP3M2 ZNF112 ME1 DCLK2 NBEAL1 AIFM2 SLC29A3 MEGF8 DIAPH2 GDI1 GHDC SOX15 ADD2 TBC1D14 CLCN7 HERC1 RELL2 MAST3 CAMKMT HESX1 TNK2 KDM5A ABL2 IL6ST PRDM14 MAGI3 ANKRD13A TFAP2C NLGN4X GMCL1 PGM1 CLIP3 IFI6 WDR54 PLEKHG5 SPATA7 BAZ2B TM2D1 KCTD13 TMEM94 NANOG MAST2 MAPT PCMTD2 MEGF6 PHF21A MAP9 NPY2R BTN3A3 GSAP ASB7 KMT2C RFFL ZFP2 NT5C2 VPS16 PECR FAM184A SMS IER3 RASA2 TSPAN7 CRHR2 TCEAL5 NR4A1 ANKRA2 KLF11 SLC8B1 ATOSB BAHCC1 RCL1 HACL1 SLC26A7 CORO1A BAZ2A SETDB2 EPHA10 LEKR1 MYO5A TAF1B EGR1 PRRC2C GFY LAMB2 NANOGNB RSPH9 COL17A1 MAN2A2 ACVR2B CYP4Z1 JAKMIP2 LPCAT4 ERC1 OTOGL DOP1A FCHO1 SMAD9 LRFN2 ENO2 SPECC1 PHF1 ZZEF1 CXCR4 SRPK2 FYCO1 STRIP1 ZC4H2 SLC45A4 DOCK9 DIPK1A SLC35A1 PHLPP2 RABGGTA TMEM169 GOLPH3L PCLO LRRC36 FBXL20 SCAPER WDFY2 NIPA1 AIG1 PPP2R5B YPEL1 PTGDR RICTOR BEX4 ZSCAN32 CEP170B CEP290 EPB41L4A SIPA1L3 THUMPD2 RNF24 MAP4K2 ZMYM3 CCDC171 CHST5 SULT4A1 CCNDBP1 KLF13 AFG1L WDR59 SOX17 UBN1 FAM161A AFF3 NTNG1 ZNF488 RNF130 KIFAP3 EFR3B KCNN2 SLC9A6 SBK1 HYKK LDHAL6A ATP6V1C2 PTPRU SLC12A6 PSIP1 TJP3 EZH1 SH3YL1 PPP2R5A GCC2 ZNF471 STYXL1 TJP1 HHIPL1 APC PDK2 CLSTN1 SIAH3 ZBTB43 SPINK2 ADRA2B RGS22 TIMP2 FAM241B NEURL1 SNX29 BCAS3 CREBRF LDOC1 GLIS2 GUCD1 SERTAD2 HIC2 HDAC9 CCDC40 CAND2 STARD9 RNF11 DMXL2 ZNF570 ACAD10 TM7SF2 KIRREL1 HSD3B7 PCED1A TSTD3P PKN1 BSCL2 ZER1 MTMR11 CPE ZYG11A CLSTN3 ANKRD50 DENND4A DEPDC7 COQ8A LNX1 PRRT3 POU6F1 SLC35E1 CNKSR2 PPP2R5C EPHB4 ZNF654 OTUD5 AKT3 ZNF609 USP22 FIGNL2 ADIRF ATP7A TMEM182 MOV10 WRNIP1 CEP250 LARGE1 B4GALNT1 FAM234A XPO6 LRRC8A LINGO1 FOXN3 RNF19B CD109 MBD2 KCNN3 ZDBF2 INTS6 GNB5 FAM53B ZNF74 IFT172 RARB PPOX SERINC3 FPGT PTPN9 LACC1 SYNJ2 SLC35D4 SMARCA2 SPRY1 LGALSL TBC1D24 AVIL ARHGAP21 GTPBP2 CRIM1 SLC52A3 ERLEC1 BABAM2 SRMS HPN OTX2 CCDC88C GIP MARVELD1 LCOR ZNF248 CPEB3 EMC10 PCSK1N LRAT STRN4 CACNB2 CAMTA2 WASHC3 TRIM24 NEXN JAG2 GXYLT2 PURG MMP11 ETV1 CBFA2T2 SYNE2 GRAMD1A ZNF235 PLEKHO2 KLC2 NR2C2 PLA2G4B NBEA ZFP62 REST KNDC1 INVS TSC22D3 PRSS16 PHF8 FRY KIAA1143 ALPL KLF4 ARHGEF15 QTMAN UIMC1 SYNRG HDAC6 AK4 SERPINI1 RAB40A CAMK2N1 MAP7D3 SERINC5 POLL SNCA CFLAR PQBP1 RB1CC1 DUSP14 CNMD LOXL1 SLC27A1 ZCWPW1 GIT1 LYPD3 CYP3A5 NAB1 GPR63 WSB1 SPIN3 CALD1 PEMT NUDT13 ATAT1 SWT1 MPDZ PLEKHA2 ZNF608 ALDH7A1 ELF3 ARHGEF16 DOP1B USP28 ZNF329 GNG2 KLHL36 SFMBT1 KLF10 USP3 PBX3 PCED1B GSE1 CD59 SLAIN1 LARGE2 ZHX1 STRADB CACNA1A ZSCAN26 NBAS DNAAF4 RTN4RL1 TTC36 TPMT SPEN TGFBRAP1 ZNF428 ARRDC4 DMXL1 RPGRIP1L DDHD1 RETREG3 ELMO2 AMZ1 UBE2L6 CACNA1H CELSR2 NOL4L WIPF2 SPECC1L NPAS2 PPP1R3C CSNK1G1 TSPAN15 ACAA2 PNMA1 CPPED1 STK40 FAM78A TMEM38A ADD3 FLYWCH2 FNBP1 MTMR10 ARID5B CTSF RNF213 PNMA3 LONRF3 LYRM9 IGF2BP2 LRRC4 SYCE1 GPRC5B ETV4 GM2A CIRSR TCP11L1 PCYOX1L PRX ARMCX2 VPS45 ASAP2 PAXBP1 SMO HMGN4 NOTCH3 BOK MMP2 CAPN6 NAPEPLD GKAP1 SH3PXD2B CATSPERH NOXO1 BAZ1A TMEM44 D2HGDH ENPP1 FAM124A PREX1 RFX3 CORO7 NYNRIN MTRF1 CTSO RNH1 PRXL2A TGFBR1 ACYP1 TMEM123 TCTN1 BBOF1 RTL6 WDR19 ZNF48 RERE BRWD3 ZNF217 RALGAPA1 FANCL PAN2 NID2 MLXIP IGBP1 ZNF337 B3GNT4 BBX ARHGEF2 MAFG SEMA4D UNC13B MPC1 HEATR5A KTN1 VOPP1 MTCL2 SUN2 PLD3 PML WBP4 EID1 LRRC63 SMYD3 GALM CTTNBP2NL ERFE DHX58 ADRB3 TULP4 TRAF4 FAM168A FABP7 CES2 CTSH RAI2 RBFOX3 EMID1 SLC44A1 GSPT2 DOC2A AKAP9 TSC22D1 PRKD2 KDM3A PNPLA3 KAT6A PLEKHG2 KDM1B ARMH4 BPTF KIF21A APBB3 PI4K2A KBTBD3 STX2 PI4KA BBS4 BICRAL LRRC75B CCDC136 PHC1 ZNF540 TMEM248 FAXDC2 NDST2 CNKSR1 ZKSCAN5 SESN3 KANSL1 BSPRY ASB3 ROR2 ESRP1 STAC2 MPRIP FCHO2 TPH1 KIF21B NR1D2 PDYN KLF5 MMRN1 NAPRT EDN3 GPC3 LARP4B PGBD2 REEP2 MXD3 RPS6KL1 WDTC1 PLEKHA5 FRMD5 HECA GBF1 CEP85L ZNF454 ZNF621 FOXP1 SESN2 L3MBTL1 ZFYVE27 ZDHHC1 FAM193A ZNF160 FAM222B CAPG GAA AEN SLC25A20 CNST KIT TFCP2L1 MGST3 DXO SLC22A14 KDM3B DSP NRDE2 PIGX SMYD4 THY1 PNISR UBE2Q2 MYCN PRKAR2B MAP3K14 ZNF483 ZNF699 RGS12 TP53BP2 HECTD4 FNBP4 SMYD2 SIDT2 TESK1 CCNA1 SLC24A1 CELSR1 PRDM1 RCC2 RDH12 NQO1 KLC1 AHNAK2 TXLNG TMUB2 GAS2 PRKCD CMC4 COL8A2 ACBD4 PREPL MC5R ZFYVE1 F2 TMEM170B CHD6 P4HA1 ALDOC ZNF596 TCL1A ELFN1 NR2F6 ERMP1 SIL1 HEXD ITGB8 KDM4A KANSL1L ZCRB1 CATSPERG PACC1 MARCHF6 FZD8 JAZF1 MYBL2 ZNF45 AP4B1 PLEKHM3 ACBD6 HHEX IKBKB ZSWIM6 PPP3CC RLF MRAP IFNGR2 YPEL4 GPHA2 PDCD1 ZNF280C KCNA2 IER2 EVL ZNF652 MARCHF2 YRDC CHMP2A GRN ATPAF1 TUB NFATC4 USP34 SOS1 CTTNBP2 MAP7D2 OXCT1 ZFYVE26 SYT11 ZNF346 AGL PIM2 COBL TCF7L1 KLHL24 PYGO2 SEMA6C APLP1 NRG3 EPB41 BIK PINLYP CDC42BPA MTMR3 PYGL C2CD5 CYFIP2 DEPDC5 CTPS2 HEPH DAPP1 PRKN LRIG1 DPPA5 DYNC1H1 PIF1 AKAP3 GPR22 TTC3 ADAM8 FOS SCAI CNTN4 ASRGL1 IQCK APPL2 AKAP13 DOT1L CD99L2 EPHX1 CACFD1 ADAMTS17 SVIP EXOC6 SLCO2B1 RNPC3 RAB29 TBC1D2B TRANK1 CAGE1 SDCCAG8 AZIN2 HOMER3 HSD11B1L GPR75 TRPM2 PRKAG1 TSC1 CITED1 SASH1 POLI MGAT3 TBC1D32 ULK2 NETO2 ANKRD33 CFAP263 ACVR1B SUMF1 CCDC181 PRRC2A BTBD8 TXNDC11 CCDC191 PARP8 RHEBL1 C9orf72 TDRD7 EAF2 DPYSL3 CTSV NEK3 GIN1 PPEF2 SGMS2 ZNF10 PLXNB1 STK38L UACA TSTD1 GPATCH3 PSKH1 NR3C1 CCNG1 SLC26A11 KMT2A BCLAF3 ST14 CADM4 SCAP BMF PIP4K2B AMN1 HORMAD2 B3GNT2 RAPGEF2 TANC2 USP54 EGLN1 LAMP1 FMNL2 TARBP1 TNRC6B ABHD12 DDB2 H6PD CTNNA3 CTNNBIP1 RNFT2 ATP9B ATP11C TNMD CEP192 CFI FRYL KATNAL2 GBGT1 NKAPL CHST6 MEX3A TCL1B HHIP AK9 AMBRA1 NXPE3 ZNF25 ATG10 TBC1D31 GPBP1L1 CSRNP2 ENPP5 ZNF34 FAAH2 MPP3 AKAP12 MYH7B MKNK1 CD248 RASAL2 DOCK6 UPF2 ZNRF1 EID2B DND1 RYR1 YEATS2 PRMT9 FGFRL1 GAB2 MARCHF8 KIF1C CRAMP1 ELMO3 PITRM1 HS3ST5 MRNIP DKKL1 ATOSA ZNF268 ZFP91 ENDOV PTPRS EPB41L2 BPNT2 GMPR RTN1 POMGNT2 EDRF1 CLCN6 DNAJC16 DLG3 LPIN2 KRABD2 TIPE2 KCND1 LMO7 ADGRL1 NDRG3 ABCA1 ACTN3 AMZ2 KDM4B KDM4C GOLGA4 ARMCX6 SPATS2 TIMM29 DNAJC12 PTPRD FOXO3 RAVER2 MARCHF5 SIK2 CPEB1 EPN2 EFNA3 FNDC5 ZNF567 THNSL1 MMAA SLC35D2 QDPR FZD3 TERF2 ATP1B2 CCT6B TPPP3 RNASET2 DEAF1 GPNMB GTF2I TEX264 FBN1 ZNF527 SNAPC1 VANGL2 NAALADL1 CALCOCO1 CIAO2B TMEM132A RRM2B SGPP1 INPP5D UBXN2A P2RX3 HYI ATG4C OFD1 LHX4 SHC3 LMLN RUSC2 KIAA0513 NEMF CDK3 GRAMD2A PRRC2B MUC4 LRRC28 ZFHX2 EPX MRAS SLC4A8 CASTOR2 ZDHHC9 SRGAP1 PFKFB4 CHKA PIKFYVE EGR2 RAB43 SORT1 BNC1 ZNF829 ANKRD11 SCN3B PHTF2 TEP1 PAIP2B ZSWIM4 NACAD CSGALNACT2 OTOA CDH8 SSH2 TENT5C ABHD16A GPI CHDH MGAT1 ZNF263 RIF1 ACAP3 DUSP16 PIK3IP1 MATN2 CAPRIN2 ETV5 HEATR5B SLC25A27 RETREG1 TTC5 MPPE1 KBTBD11 FAM8A1 S100A1 RBM4B SNX30 MFAP5 QSOX1 SLC28A3 USP20 ENTREP3 KCTD5 CNTRL BNC2 PCDHB8 KLF7 ARMCX3 SV2B SPINT1 KIF1B CLIP2 NEIL2 TRAPPC6A COMMD3 FBXO15 LGI1 PNRC1 CANT1 SORBS1 HENMT1 PHYHD1 CREM GNAZ GPR137B OXSM FBXO34 KIAA1549L APLP2 ZNF516 ZBTB26 MTFMT PHIP MCM9 AQP8 TGFBR2 ATXN1 KIAA0319 BRD1 CHRNB3 RAB40AL ARIH1 MAPK11 CIART ARSA TBC1D22A PRKCQ LRRC43 PABIR2 BASP1 LGALS3BP IP6K2 COQ10A RAB11FIP4 EPHA8 ZMYND8 ATXN2 PADI2 ARHGAP42 REV3L NEUROG1 ADAP2 MSLN RBM24 CACNB3 ZFP69B PEX6 RALGDS RRAGB BTD ARSI STXBP1 FKBP1B SUSD6 UTF1 SAMD8 DYNC1I2 SREBF1 AFDN CATSPERQ AHCYL2 NPPC ZNF283 TP53INP1 PTPN12 ELMOD3 KYAT1 LMO4 CTSC XXYLT1 FAM227A KIAA0232 IRX1 WASF1 TGFA OPCML SNCB MEIOB CASK SGSM3 HFM1 TCF20 ATP6V0A4 MBD6 NFKBIA KCNMB4 SLC39A11 ANO10 PARP16 TGDS ZBTB49 CDH2 PLCG1 BAHD1 TMEM59 MORC3 FMO4 MARF1 ARID4A MICU1 DMRT1 NMRAL1 JAK2 GUSB MINK1 OPTN ARVCF ZAR1L SGSM1 SFT2D2 PARP1 JMJD1C ACAT1 GEMIN8 TTC28 YPEL5 BEX2 ZNF875 NEFH FAM120C MYL3 ZNF517 TMEM35A COL25A1 PRKAG2 SENP6 WNK3 QSOX2 IGFBP2 TAF9B TSPAN18 LNPK KIAA1671 MYH2 TAF5L MRTFB MYO10 ZNF397 CRTC3 ATG14 NCOA2 CCDC117 PRPH ERO1A ZNF382 PDZD9 AHI1 LAMC1 SYT2 TROAP RALGPS1 CCNYL1 UBE2H STK24 RAP2A RELA ZFAND6 SCAMP1 HELZ HVCN1 TMEM131 ANKRD12 SMAD3 HSPA2 BEND6 PER1 MARK1 RASSF3 ARID4B PARD6A SPPL3 ABTB1 PIK3CD TMEM177 CRELD1 HIP1R PDPN CAMK2A ARHGEF25 PCNT AP3B2 CLK1 CLIP1 FMNL3 DACH2 ZNF292
Column: elife-82263-fig6-figsupp1-data1.xlsx-Sheet1-Unnamed_24
Caption: Differentially expressed genes (DEGs) from pairwise comparisons in Figure 6—figure supplement 1D

Paper: PMC9937652 (part 1 of 2)
